Paper: PMC10307713
Source: Rummagene, which extracts columns of genes from supplementary tables. Genes are given as human symbols even where the study used another organism, and not in the table's order.

Column: 535_2023_1989_MOESM1_ESM.pdf-0-FAM98B
Caption: Supplementary file1 (PDF 619 KB)
Genes (46): ENTREP2 SPAG17 SYDE1 ATP5PF CEL MYO5A NEDD1 MYORG CA3 KLC3 ETFBKMT FBN1 LATS2 ST7L CELSR3 LRRC7 MAGEC1 POU4F1 MKLN1 LDB2 MYO19 MUC15 MNDA LRGUK FYCO1 MYBBP1A FOXB2 ATM PNLIP KCNQ5 ARHGEF33 AGTPBP1 CCDC141 DEF6 KIAA0319 DDX46 CREB1 NBAS NRAP BIN1 OR2K2 ERGIC3 CHD2 ADGRA3 PDZRN4 LMOD3

Column: 535_2023_1989_MOESM1_ESM.pdf-2-TMEM121
Caption: Supplementary file1 (PDF 619 KB)
Genes (5): AAMP XKR6 VWA8 TRIM25 UNC79

Column: 535_2023_1989_MOESM1_ESM.pdf-3-AAMP
Caption: Supplementary file1 (PDF 619 KB)
Genes (6): ATAD5 BIRC6 AP2A1 AKAP8 ADCY8 ACTBL2

Column: 535_2023_1989_MOESM1_ESM.pdf-4-C14orf105
Caption: Supplementary file1 (PDF 619 KB)
Genes (396): CHST15 ATP6V1G1 SUN3 ASXL1 TTF2 PRAM1 NLRC3 EYS HMCN1 C12orf42 CKB TFAP2E MYO15A VCX3A DLG5 REEP3 VPS13A FLRT2 ARHGEF40 CCDC42 ELFN2 FBXW5 TBL1Y LIPC SIGLEC6 SLC6A12 RFX4 TXNRD3 BRD10 CACNG7 RAB27A NOX4 PSG1 SYNE1 GPR139 GATD3 CPAP NLRP10 NCOA3 HOXC10 DNPEP FANCA MYH13 RAI1 BAIAP3 CUX1 FAM89A CELSR1 ACVRL1 FCAMR GRHL3 USP2 PPP4R1 OR51E2 TYRP1 NARS1 SUGCT SACS PLAAT1 MDGA2 ICAM5 NHSL3 UGT2B4 NDUFS8 CD101 ZNF512B HTT FOXD4L6 CHD4 NBPF12 DLC1 A1BG DIPK1B KIDINS220 RNF115 DSG2 ARFGEF3 MN1 MT2A ZNF81 NHERF2 CHD5 TENM3 NUMA1 SOHLH1 ROR2 SDK1 ZFP62 PCDHB14 PLPPR4 PCNP RAG1 TMEM138 OR5W2 VAV3 SIPA1L1 FIP1L1 MOG OR4L1 IL25 CHEK2 MTTP SPATA31E1 WTIP SAXO2 ABCA12 CTNND2 COL5A2 SPTA1 PHKA2 ASB3 ADGRL3 CTTNBP2NL AGXT2 VNN2 CMPK2 MEIS1 GPC1 C2CD3 OR1G1 TRPM4 KLF14 SLC22A12 EXOC2 ARHGAP28 IFI27L1 USP6 LRRC71 ZFAT TBC1D25 NOS1AP SLC36A2 THADA TNK1 CTAGE1 USH2A CEP85L NLRC5 NAA38 AMHR2 DAPK2 RIMBP3 ERBB2 ZNF200 AK8 FOXG1 PCK1 PPM1F CPD PRH2 SLC25A2 HEPHL1 CASP1 WDR90 CYP4F11 NAXE PCF11 TCF20 FOXD4L3 PADI3 NAB2 FGA MISO1 ZFC3H1 PAPPA2 JUP GCN1 GGNBP2 PDIA6 ABCA3 SH3BGRL2 NSD3 HYAL4 TAOK2 SRPX KCNJ4 LAG3 DNAH11 CREB5 MASTL DGAT2 NAALADL2 RASGRP2 FH CEPT1 LRRC58 ITPRID2 DHTKD1 SLC25A15 NEB KATNAL2 CNTROB MYO3B SYNPO2 SHROOM2 FANCC CLEC4A CHRM2 AKR1C4 DMC1 LINGO4 HFM1 FAAP100 LETM1 TUT1 PAX7 SYT16 OR8J1 MIOS CPO RBM26 NECTIN3 ABCC1 ADAMTS20 CDKN3 XDH FSCB ZNF180 RAP2A NOM1 C1QTNF9 FHDC1 IWS1 CDH4 OBSCN PTGIS NHERF4 FRAS1 RREB1 NMRK2 TRHDE DDI1 MET NFATC1 ALPK1 SCAF1 CFAP58 TPPP PTPRF TRIM68 PCDHGC3 CATSPERG CYP2D6 CMYA5 JAG2 ESF1 DPYSL4 OR2M2 CCNB2 KCNH5 NUP210 SLC25A41 DLX3 ANKRD40 ASTE1 MTMR9 STAU2 IRAG2 DNAH9 PANK2 EXOSC6 HCN4 TMC1 IP6K1 PPP1R12C CUX2 TEX261 CBLN2 HDAC6 ZNF800 F5 SRSF11 HYDIN PXDNL UNC80 MUC12 ADA2 OXER1 KCNJ12 UBXN4 GAN GARIN4 STX8 DPYS FBXO2 PCLO DDX56 SERINC1 INCENP DUSP29 ADAM22 UBQLN3 EPS8 ARHGEF10 TFDP3 ORAI1 CPEB2 LILRA6 HSPG2 PLA2G7 CARD11 DYNC2I1 CNGA1 ZBTB34 DOP1B MON2 PIK3R3 LRRC2 WDTC1 GLB1 NR1H2 SVIL RMP64 MCMBP TES UTS2 COL15A1 NUBP1 ZNF2 ABCC3 PCDH9 ECT2L IVD ANTXR1 SYNM SOX18 ANKDD1A PCDH15 ZBED5 TPP2 ATXN7 HTR5A FAM110D FOCAD MAVS GEMIN4 MAT1A CARD10 FRMD8 ERICH3 RUNX1T1 SCRN2 CSMD3 RGS19 ARHGAP32 PCDHGC5 HEXIM2 ANKRD30A PGAM2 TENM4 SLC24A5 SP9 TSPEAR PCDHA6 PLCH2 OR2L2 ADAMTS12 PTPN21 TAF5 EP400 KLHL4 MESP1 GGT6 ADCY6 KLHDC7B FAN1 TTC29 SACK1C PDE12 RNF182 SLFN13 CNTN2 LZTS1 EPB41L3 SYNJ2 NMRAL1 WDR13 SLC38A10 GRK2 GYS1 IZUMO4 TRRAP ADH1B GIMAP8 FBXO33 CLIP2 CDH23 HECTD4 GALNT13 TRDN WNT5A ABCA4 LMF1 TMEM63B MIP MGAT5B

Column: 535_2023_1989_MOESM1_ESM.pdf-5-MFHAS1
Caption: Supplementary file1 (PDF 619 KB)
Genes (8): MYBL1 RBM25 TCERG1 TCERG1L PRDM9 SYNE1 NPBWR2 TBR1

Column: 535_2023_1989_MOESM1_ESM.pdf-6-CCDC39
Caption: Supplementary file1 (PDF 619 KB)
Genes (58): SIX5 GPR142 HEATR1 AKR1B10 CYP4V2 ARHGAP26 SRR TNRC6C PRICKLE3 CSHL1 UGT2A1 LACTBL1 R3HDM2 B3GAT1 NACA CDH23 COL5A3 CHST9 PRDM10 DENND1A NRBF2 ZNF138 ADAMTS3 ABCG8 DENND4B VIRMA ANKRD66 GPR161 CSNK1G1 APOB CNBD1 ZSCAN20 AGRN DOCK2 PPL ABCC12 CDC27 FAHD2A CREB3L2 IQSEC2 PRM3 EFCAB6 GSDME BRD10 SCAPER NBPF3 PTPRC RAD50 LDLR TLR9 LANCL3 EDRF1 ANKLE2 TSG101 PTPRB TJP2 MEGF8 NDOR1
